Paper: PMC5362247
Gene lists read by software from the paper's tables and supplementary files (Rummagene). Names were converted to human gene symbols, whatever the organism studied; row order is not kept.

Column: pgen.1006658.s012.xls-Sheet1-Supplemental_Table_3_All_Z-score_2_0_targets_from_RD-DUX4i_screen_with_RNA-seq_FPKM_counts; pgen.1006658.s011.xls-Sheet1-Unnamed_1
Caption: 1. The final list of filtered targets with Z-score ≥ 2.0 is summarized in **S3 Table**  All targets with Z-score > 2.0 from RD-DUX4i screen with RNA-seq FPKM counts.(XLS)  Click here for additional data file
Genes (344): ABAT, ABCE1, ACKR5, ACSL4, ACVR2A, ADAMTS17, ADIPOR1, ADK, ADRA2A, AFF2, AKAP7, AKR1B10, ALDH1A3, ALDH3A1, ALDH8A1, ANKH, ANKMY1, ANKRD60, APEH, APH1A, APOA5, ASB9, BCAR1, BCL2L11, BDH1, BEGAIN, BIRC5, BPIFB2, C5AR1, C8B, CACNG3, CALCB, CAPN3, CAPN5, CASQ2, CCK, CCL1, CCL13, CCR3, CD300C, CD48, CDC20, CDC25C, CDK20, CDK3, CDK5, CDK6, CDKN1C, CDX2, CEBPA, CELSR3, CENPE, CES1, CFH, CHMP1A, CHRNA7, CIDEA, CIDEB, CLEC11A, CLEC4A, CLN8, CMA1, COMP, CRAT, CRIPTO, CSNK1D, CTAG1B, CTSB, CYB561D2, CYBA, CYP2D6, CYP2D7, CYP4V2, DCLK2, DEDD2, DHRS4, DIMT1, DLG1, DUOX2, EAF1, EGLN2, EIF3C, EIF3F, ERCC3, ESRRG, EVI2A, FBN2, FBXO16, FBXO46, FBXO5, FGF4, FLVCR1, FMO4, FN3KRP, FOSB, FOXK2, FOXRED2, FSHB, FXN, FZD5, FZD7, GABRR1, GABRR2, GAK, GATM, GDF1, GDI1, GHRHR, GJB6, GMEB1, GMEB2, GOSR2, GPLD1, GPR37, GPR84, GRM5, GSN, GTF2IRD1, GUCY1B1, GYPC, H2AZ2, HACD2, HCN3, HDAC11, HECW2, HERPUD1, HES1, HES6, HGF, HIP1, HJURP, HK2, HMG20B, HMGCL, HOXD12, HRAS, HRH1, HRH2, HSD17B4, HSD17B7, HTR1A, HTT, IFNAR2, IL13, IL1A, IL20, IL22, ILKAP, INSL4, IQGAP3, IRS4, ITPK1, JUNB, KALRN, KCNA1, KCNE3, KCNH8, KCNJ12, KCNK1, KCNN2, KDELR3, KIF12, KIF2C, KIF3C, KLC1, LEF1, LGALS1, LGALS3BP, LHCGR, LINGO4, LRP12, LYL1, LYNX1, MAGT1, MAP3K6, MAPK14, MAPK8IP2, MATK, MATN3, MAX, MCOLN3, MED1, MED14, MED16, MED24, MED4, MFRP, MIP, MLN, MMEL1, MMP16, MOGS, MS4A12, MSH2, MSX2, MTMR3, MUC4, MXD4, MYC, MYF5, MYL3, MYLK4, NEIL1, NEURL2, NISCH, NKD1, NLGN2, NPM1, NPR1, NR1D1, NR3C1, NRG3, NSD2, OR2D2, OR3A2, OR3A3, OR51B2, OR56B1, OTC, P2RX2, P2RY10, P4HA2, PARD6A, PC, PCLAF, PDC, PDE2A, PDIA2, PHF20, PHLDA2, PIK3R1, PIP5KL1, PKDCC, PLA2G7, PLK3, PLPPR2, POLM, POMK, PPM1F, PPP1CA, PPP1R13B, PPP1R14A, PPP1R2, PPP1R9B, PPP2R2B, PPP2R3B, PPTC7, PRAM1, PRKAG1, PRMT6, PRP4K, PTGER3, PTK7, PTPA, PTPN11, QSOX1, RAB25, RAB38, RAB5A, RAD51C, RAPSN, RASSF3, RBL1, RELB, RGS3, RNASEL, RNF220, RNF43, RNFT1, ROCK2, RPL27, RPP38, RPS19, S1PR1, SACS, SCARB2, SCG3, SENP5, SERPINA9, SERPINB8, SEZ6L2, SH2D1A, SIGLEC7, SIPA1, SLC10A4, SLC24A3, SLC25A41, SLC7A14, SMAD4, SMC1A, SMYD1, SNED1, SNX21, SOD3, SORL1, SORT1, SPEG, ST14, STAT2, STX6, SUMO3, TACR2, TAP1, TAPBP, TASL, TCFL5, TERT, TEX13A, TGS1, THOP1, THRA, TLCD3A, TLL1, TLR5, TM7SF3, TMEM108, TMEM158, TMT1A, TNFSF11, TOB1, TPCN2, TPD52L3, TRAPPC10, TRIM22, TRIM61, TRPC1, TRPC4AP, TRPV1, TSPAN31, TUBA8, TUBAL3, TUBG2, TYMS, UBE2V1, UNG, UROD, USP31, VRK3, WNK1, WTAP, XCR1, XPA, XRCC2, ZBTB16

Column: pgen.1006658.s012.xls-Sheet1-Unnamed_4
Genes (346): ABAT, ABCE1, ACKR5, ACSL4, ACVR2A, ADAMTS17, ADIPOR1, ADK, ADRA2A, AFF2, AKAP7, AKR1B10, ALDH1A3, ALDH3A1, ALDH8A1, ANKH, ANKMY1, ANKRD60, APEH, APH1A, APOA5, ASB9, BCAR1, BCL2L11, BDH1, BEGAIN, BIRC5, BPIFB2, C5AR1, C8B, CACNG3, CALCB, CAPN3, CAPN5, CASQ2, CCK, CCL1, CCL13, CCR3, CD300C, CD48, CDC20, CDC25C, CDK20, CDK3, CDK5, CDK6, CDKN1C, CDX2, CEBPA, CELSR3, CENPE, CES1, CFH, CGB3, CHMP1A, CHRNA7, CIDEA, CIDEB, CLEC11A, CLEC4A, CLN8, CMA1, COMP, CRAT, CRIPTO, CSNK1D, CTAG1B, CTSB, CYB561D2, CYBA, CYP2D6, CYP2D7, CYP4V2, DCLK2, DEDD2, DHRS4, DIMT1, DLG1, DUOX2, EAF1, EGLN2, EIF3C, EIF3F, ERCC3, ESRRG, EVI2A, FBN2, FBXO16, FBXO46, FBXO5, FGF4, FLVCR1, FMO4, FN3KRP, FOSB, FOXK2, FOXRED2, FSHB, FXN, FZD5, FZD7, GABRR1, GABRR2, GAK, GATM, GDF1, GDI1, GHRHR, GJB6, GMEB1, GMEB2, GOSR2, GPLD1, GPR37, GPR84, GRM5, GSN, GTF2IRD1, GUCY1B1, GYPC, H2AZ2, HACD2, HCN3, HDAC11, HECW2, HERPUD1, HES1, HES6, HGF, HIP1, HJURP, HK2, HMG20B, HMGCL, HOXD12, HRAS, HRH1, HRH2, HSD17B4, HSD17B7, HTR1A, HTT, IFNAR2, IL13, IL1A, IL20, IL22, ILKAP, INSL4, IQGAP3, IRS4, ITPK1, JUNB, KALRN, KCNA1, KCNE3, KCNH8, KCNJ12, KCNK1, KCNN2, KDELR3, KIF12, KIF2C, KIF3C, KLC1, LEF1, LGALS1, LGALS3BP, LHCGR, LINGO4, LRP12, LYL1, LYNX1, MAGT1, MAP3K6, MAPK14, MAPK8IP2, MARCHF8, MATK, MATN3, MAX, MCOLN3, MED1, MED14, MED16, MED24, MED4, MFRP, MIP, MLN, MMEL1, MMP16, MOGS, MS4A12, MSH2, MSX2, MTMR3, MUC4, MXD4, MYC, MYF5, MYL3, MYLK4, NEIL1, NEURL2, NISCH, NKD1, NLGN2, NPM1, NPR1, NR1D1, NR3C1, NRG3, NSD2, OR2D2, OR3A2, OR3A3, OR51B2, OR56B1, OTC, P2RX2, P2RY10, P4HA2, PARD6A, PC, PCLAF, PDC, PDE2A, PDIA2, PHF20, PHLDA2, PIK3R1, PIP5KL1, PKDCC, PLA2G7, PLK3, PLPPR2, POLM, POMK, PPM1F, PPP1CA, PPP1R13B, PPP1R14A, PPP1R2, PPP1R9B, PPP2R2B, PPP2R3B, PPTC7, PRAM1, PRKAG1, PRMT6, PRP4K, PTGER3, PTK7, PTPA, PTPN11, QSOX1, RAB25, RAB38, RAB5A, RAD51C, RAPSN, RASSF3, RBL1, RELB, RGS3, RNASEL, RNF220, RNF43, RNFT1, ROCK2, RPL27, RPP38, RPS19, S1PR1, SACS, SCARB2, SCG3, SENP5, SERPINA9, SERPINB8, SEZ6L2, SH2D1A, SIGLEC7, SIPA1, SLC10A4, SLC24A3, SLC25A41, SLC7A14, SMAD4, SMC1A, SMYD1, SNED1, SNX21, SOD3, SORL1, SORT1, SPEG, ST14, STAT2, STX6, SUMO3, TACR2, TAP1, TAPBP, TASL, TCFL5, TERT, TEX13A, TGS1, THOP1, THRA, TLCD3A, TLL1, TLR5, TM7SF3, TMEM108, TMEM158, TMT1A, TNFSF11, TOB1, TPCN2, TPD52L3, TRAPPC10, TRIM22, TRIM61, TRPC1, TRPC4AP, TRPV1, TSPAN31, TUBA8, TUBAL3, TUBG2, TYMS, UBE2V1, UNG, UROD, USP31, VRK3, WNK1, WTAP, XCR1, XPA, XRCC2, ZBTB16
